Paper: PMC3806243
Gene lists read by software from the paper's tables and supplementary files (Rummagene). Names were converted to human gene symbols, whatever the organism studied; row order is not kept.

Column: leu201397a.nxml--SETBP1_mutations
Genes (8): ASXL1, EZH2, JAK2, MPL, SETBP1, SF3B1, SRSF2, U2AF1
